Paper: PMC8796686
Gene lists read by software from the paper's tables and supplementary files (Rummagene). Names were converted to human gene symbols, whatever the organism studied; row order is not kept.

Column: v1.xml-Table_1-Pathway
Genes (19): ABAT AFG3L2 DGUOK FBXL4 GFER MFN2 MGME1 MPV17 POLG2 RNASEH1 RRM2B SPG7 SUCLA2 SUCLG1 TFAM TK2 TOP3A TWNK TYMP
